Source: Rummagene, which extracts columns of genes from supplementary tables. Genes are given as human symbols even where the study used another organism, and not in the table's order.

Genes (32): A2ML1, ABCC9, ACADVL, ACTA1, ACTA2, ACTC1, ACTN2, ADRA1B, ADRA2C, ADRB1, AGK, AGL, ANKRD1, ANXA1, ANXA3, APOB, AREG, ASPN, ASXL1, ATRNL1, BAG3, BCOR, BCORL1, BRAF, C1QA, CA4, CACNA1A, CACNA1C, CACNA1D, CACNA1G, CACNA1H, CACNA1I
Column: NIHMS2050287-supplement-Supplement.pdf-0-Unnamed_0

Genes (33): DSG2, DSP, DTNA, EFEMP2, EGR3, ELAC2, EYA4, FABP4, FAP, FBN1, FBN2, FKRP, FKTN, FLNA, FLNC, FMOD, FOS, FOXE3, FXYD1, FXYD3, G0S2, GAA, GABRA3, GABRG1, GABRG2, GABRR1, GADD45B, GADD45G, GAS6, GATA4, GATA5, GATA6, GATAD1
Column: NIHMS2050287-supplement-Supplement.pdf-0-Unnamed_3

Genes (33): CXCL8, GJA5, GJB1, GJB6, GJC1, GLA, GLRA1, GLRA3, GNB1, GNB5, GPD1L, GRIA1, GRID2, HCN3, HCN4, HFE, HIF1A, HK2, HRAS, HSPB7, ICAM1, IDH1, IDH2, IL10, IL17A, IL1B, IL2, IL6, ILK, ITGBL1, JAK2, JPH2, JUP
Column: NIHMS2050287-supplement-Supplement.pdf-0-Unnamed_4

Genes (33): POSTN, PPA2, PPARG, PPM1D, PRDM16, PRG4, PRKAG2, PRKG1, PROS1, PRPF38B, PRRT2, PTPN11, RASD1, RBM10, RBM20, RBM24, RGCC, RGS4, RIT1, RNASE2, RPS7, RRAS, RYR2, SAA1, SBK3, SCN10A, SCN1A, SCN1B, SCN2B, SCN3A, SCN3B, SCN4B, SCN5A
Column: NIHMS2050287-supplement-Supplement.pdf-0-Unnamed_5

Genes (30): SCN8A, SCN9A, SCNN1D, SCNN1G, SDHA, SERPINE2, SETD2, SETDB1, SF3B1, SFRP4, SLC25A4, SLC2A1, SLC2A10, SLC5A1, SLMAP, SMAD3, SMAD4, SMNDC1, SMTN, SMYD1, SNTA1, SOAT1, SOS1, SOS2, SPINT2, SPRED1, SRSF2, TAGLN, TBX2, TBX20
Column: NIHMS2050287-supplement-Supplement.pdf-0-Unnamed_6

Genes (27): TCAP, TCF21, TECRL, TET2, TGFB1, TGFB2, TGFB3, THY1, TM2D1, TMEM43, TMEM70, TMPO, TOR1AIP1, TP53, TPM1, TRDN, TRIM44, TRIM63, TRPM1, TRPM4, TRPM7, TTN, TTR, TXNRD2, U2AF1, UCHL1, VCL
Column: NIHMS2050287-supplement-Supplement.pdf-0-Unnamed_7

Genes (10): BEST1, CCN4, GAPDH, VTN, VWF, WNT9A, XIRP1, XIRP2, YWHAZ, ZNF704
Column: NIHMS2050287-supplement-Supplement.pdf-0-Unnamed_8

Genes (10): COL1A1, COL1A2, COL5A1, COL5A2, FBN1, FLNA, FMOD, LTBP2, MEOX1, TAGLN
Column: NIHMS2050287-supplement-Supplement.pdf-10-SFRP4

Genes (11): CCN2, COL1A1, COL1A2, COL5A1, COL5A2, FBN1, FMOD, ITGBL1, MXRA5, SFRP4, THY1
Column: NIHMS2050287-supplement-Supplement.pdf-14-ACTA2

Genes (5): COL1A1, COL1A2, FAP, FLNA, SLC2A10
Column: NIHMS2050287-supplement-Supplement.pdf-17-LAMA4_KCNN3

Paper: PMC11809765
